Gene lists read by software from the paper's tables and supplementary files (Rummagene). Names were converted to human gene symbols, whatever the organism studied; row order is not kept.

Genes (14): CAT, THBS3, TLR3, MYDGF, TULP2, CDSN, PSORS1C2, PPP1R15A, ICAM3, TYK2, PLEKHA4, C6orf15, TAC4, CDH15
Column: fcimb-12-888582.nxml--Gene
Caption: (16 in severe and 2 in non-severe patients, Fisher’s exact test p = 0.043) (**Table 2**)  The pLoF variants identified in Covid-19 patients in 159 candidate genesTLR3THBS3TAC4TYK2C6orf15CATCDH15CDSNICAM3MYDGFPLEKHA4PPP1R15APSORS1C2TULP2

Genes (71): BAX, TGFB1, TLR4, ATP6AP1, CR1, TLR6, TLR1, MAPK13, CAMP, IFNGR1, ATP6V1H, IRAK2, APAF1, ITGAM, CREBBP, ATP6V0D2, CASP8, BID, TCIRG1, NFKB1, PLA2R1, CD209, PPP3CB, CASP3, IFNGR2, EP300, JAK2, PLK3, RFXANK, RAF1, PIK3C3, CYP27B1, CALML4, MRC2, ATP6V0A1, MRC1, CARD9, AKT2, TIRAP, NFYC, BCL10, IL10RA, FCGR2A, EEA1, ATP6V0A2, HLA-DOA, KSR1, CIITA, TLR2, NOD2, IL18, IL23A, ARHGEF12, MAPK14, ITGAX, CTSS, NFYA, IFNA21, RAB5A, CASP10, LSP1, MAPK12, IL1B, C3, SYK, LBP, BAD, ITGB2, MALT1, MAPK9, ATP6V0A4
Column: Table_1.xlsx-Table_S4-Unnamed_2
Caption: Covid-19 Host Genetics Initiative (release 6, denoted as HGI-genes) (COVID-19 Host Genetics Initiative, 2021) (**Supplementary Table S1**)  Click here for additional data file

Genes (21): BID, TLR4, CASP8, IFIH1, EIF2AK2, CXCL8, PABPN1L, RIGI, CPSF4L, JAK2, NLRX1, TMPRSS2, TYK2, NFKB1, TMPRSS4, CASP3, PRKCB, MX2, TLR3, RNASEL, KPNA7
Column: Table_1.xlsx-Table_S6-Unnamed_2
Caption: Covid-19 Host Genetics Initiative (release 6, denoted as HGI-genes) (COVID-19 Host Genetics Initiative, 2021) (**Supplementary Table S1**)  Click here for additional data file

Paper: PMC9184678
